Paper: PMC5790494
Source: Rummagene, which extracts columns of genes from supplementary tables. Genes are given as human symbols even where the study used another organism, and not in the table's order.

Column: oncotarget-09-3704-s006.xlsx-工作表1-ES; oncotarget-09-3704-s006.xlsx-工作表1-CCC; oncotarget-09-3704-s006.xlsx-工作表1-EC
Caption: to inflammasome complex. This filtering obtained a list of 47 genes, as shown in **Supplementary Table 5**
Genes (47): AHR, AIM2, CASP4, CASP7, CASP8, CD300A, CNPY3, FLT4, FOXO3, HSPA14, IFNGR2, IKBKB, IL18, IL1B, IL33R, KITLG, LRRFIP2, MAP2K3, MYD88, NAIP, NEU1, NFKBIA, NLRP3, NXN, P2RX7, PELI2, PIK3CB, PPP1CA, PRKACA, PRKCA, PRKX, PROCR, PTGS2, PTK2, PYCARD, RAD21, SIRT1, SREBF1, STIM1, TLR1, TLR7, TNF, TNFAIP3, TOLLIP, TP53, TXNIP, UCP2
